Paper: PMC10949891
Gene lists read by software from the paper's tables and supplementary files (Rummagene). Names were converted to human gene symbols, whatever the organism studied; row order is not kept.

Column: DataSheet_1.docx-1-Unnamed_0
Genes (6): IL10, IL6, CCL2, CXCL10, IL17A, IL2
